Paper: PMC13680492
Source: Rummagene, which extracts columns of genes from supplementary tables. Genes are given as human symbols even where the study used another organism, and not in the table's order.

Column: 41525_2026_593_MOESM2_ESM.xlsx-Data_S2-Unnamed_5
Genes (50): COLGALT1, AMPD2, MFN2, CP, ITPR1, PAFAH1B1, FBXO11, SHQ1, TSC2, CSNK2A1, PCDH19, SLC22A5, GJB1, CACNA1A, PRRT2, KCNT2, CDK13, DCX, AHDC1, SCN1A, KCNQ2, COL4A2, SCN9A, SYNGAP1, KCNB1, NR4A2, ALS2, DEPDC5, ANKRD11, GABRA2, SH3TC2, ATN1, WDR45, WDR62, NOTCH3, PURA, LGI1, NOTCH2NLC, TSC1, DYNC2H1, NPC1, PRKN, LMNB1, DHX16, KCNA2, KCND3, TNRC6B, CTNNB1, BRAF, CHD4

Column: 41525_2026_593_MOESM2_ESM.xlsx-Data_S5-Unnamed_4; 41525_2026_593_MOESM2_ESM.xlsx-Data_S5-Unnamed_5
Genes (181): GLDC, NPC1, POMGNT1, IQSEC2, DYNC1H1, PEX1, CYP7B1, KMT2E, AGXT, VPS13A, ACO2, PCCA, ERCC6, POMK, SLC25A1, KCNT1, PIGP, ACTB, MPZ, SYNGAP1, EHMT1, CYLD, BAP1, SPG11, GAMT, KIF2A, SCN2A, CC2D2A, ASPA, SLC37A4, PLP1, DHDDS, EARS2, TRIM8, ATL1, ASPM, VPS16, TERT, C19orf12, KDM5C, POMT1, HADHA, KIF1A, TBCK, MEF2C, MECR, MTHFR, STXBP1, CLCN4, CLN3, MAF, ANKRD11, DDHD2, SLC6A1, MVK, COL4A1, NPTX1, GLA, PLA2G6, ETFDH, BRAF, SLC6A8, ATP13A2, GNAO1, ARID1B, ATRX, MPV17, FBXO28, PSEN1, AR, ABCD1, NAGLU, CHD2, KCNB1, NOTCH1, NDUFAF6, PNKP, JAG1, MTTP, SLC12A6, SOD1, TBC1D24, PET100, MMACHC, BRF1, FKRP, TUBA1A, UBE3A, NPHP3, BAG3, NOTCH3, SOX10, GCDH, ERCC8, BCS1L, DNM1L, PMM2, ROBO3, ATP7B, SPAST, ALG6, DNM2, PAH, KCNQ2, EVC2, EVC, GRIN2B, TAF1, DHCR7, CLN5, KIF5C, SCN9A, CUL3, TMEM67, RNASEH2B, CDKL5, SACS, SPG7, MLC1, CEP290, PAX6, TSC1, PTCH1, PRRT2, POLG, PPP3CA, LRPPRC, FOXG1, MTR, COL4A2, ATM, ATP1A3, EFTUD2, SPG21, RTTN, LYST, SCN1A, ALPL, SETD1A, MPI, FH, SCAMP5, VPS13B, ASAH1, FA2H, ALDH5A1, AP4S1, ANO10, NEXMIF, COL3A1, IGHMBP2, POLR3A, BCKDHA, HEXB, MBD5, SLC19A3, SLC17A5, PCCB, CYP27A1, KCNMA1, FLNA, LAMA2, WDR81, ITPR1, LIAS, ARSA, PDHA1, PTEN, BTD, PSAT1, DLG4, TPP1, DNM1, BCKDHB, FAH, ALG12, KCNJ11, SLC9A6, CASK, PEX6, SLC13A5
